Gene lists read by software from the paper's tables and supplementary files (Rummagene). Names were converted to human gene symbols, whatever the organism studied; row order is not kept.

Genes (1283): ABAT ABCA2 ABCC5 ABCG4 ABI1 ABI3BP ABL2 ACAA1 ACACA ACACB ACAD10 ACAP2 ACRBP ACSL1 ACTB ACTG1 ACTL9 ACTMAP ACTR10 ADAM23 ADAMTS13 ADCY3 ADGRG2 ADGRG5 ADGRG7 ADGRL1 ADGRL2 ADGRL4 ADORA2A ADORA3 ADSL AEBP1 AGRP AHCYL1 AHCYL2 AIG1 AK7 AKAP1 AKAP6 AKAP7 AKAP9 AKR1E2 AKT1 AKT3 ALDH1A1 ALDH1A3 ALDH3A2 ALG13 ALOXE3 ALX4 AMOTL1 AMY2B ANAPC11 ANAPC16 ANGPTL3 ANK1 ANK2 ANK3 ANKMY1 ANKRA2 ANKRD11 ANKRD44 ANKRD45 ANKRD62 ANKS1B ANO7 ANXA3 ANXA8 AP1S3 AP2A2 AP3D1 AP3S1 APAF1 APBB1 APOA4 APOBR APOL3 APOL4 APOM ARHGAP11A ARHGAP24 ARHGAP28 ARHGAP4 ARHGAP9 ARHGEF10L ARHGEF2 ARHGEF33 ARHGEF37 ARHGEF4 ARHGEF6 ARHGEF9 ARID1B ARL9 ARMCX4 ARPIN-AP3S2 ARR3 ARRB1 ARSG ARV1 ASB11 ASB9 ASCC1 ASCC2 ASIC1 ASPA ATG13 ATP1B4 ATP2B3 ATP2C1 ATP5MC2 ATP6V0D1 ATP7B ATP8B3 ATP9B ATPAF2 ATPSCKMT ATXN2 ATXN3 AXDND1 B3GALNT1 B3GNT2 B3GNT5 B4GALT2 BACH2 BANK1 BANP BAZ2A BCL11A BCL2L11 BCL2L13 BCL2L2 BCL3 BCR BCS1L BDNF BICDL1 BIN1 BIVM-ERCC5 BKGD BLOC1S6 BMP3 BOC BPGM BPI BPTF BRD10 BRF1 BRPF3 BRSK2 BTBD16 BUD23 C10orf90 C14orf93 C1orf146 C2 C22orf23 C2CD2 C2orf42 C3orf49 C3orf52 C4orf50 C6orf136 CAB39L CABIN1 CACFD1 CACHD1 CACNA1C CACNA2D4 CADM1 CADPS2 CALD1 CAMSAP2 CAMTA2 CANX CAPN10 CAPN5 CAPNS1 CAPS2 CAPZB CARD10 CASK CASP1 CASP8 CATSPER2 CBARP CBFA2T2 CBS CCDC117 CCDC136 CCDC146 CCDC30 CCDC39 CCDC82 CCDC85C CCDC88A CCHCR1 CCNB1IP1 CCNY CCR3 CD226 CD276 CD79B CD82 CDC20B CDC25C CDC42BPA CDC42SE2 CDC73 CDH1 CDH18 CDH4 CDHR4 CDK19 CDK5RAP3 CDKL3 CDKL5 CELF1 CENPS-CORT CEP57 CEP57L1 CERKL CFAP44 CGREF1 CHD4 CHD6 CHMP6 CHORDC1 CHRFAM7A CHST10 CIITA CLASP2 CLCC1 CLCN3 CLCNKA CLDN14 CLEC16A CLIP1 CLIP2 CLIP3 CLK3 CLN3 CLN5 CLN8 CLYBL CMIP CMKLR2 CNGB1 CNKSR2 CNMD CNOT1 CNOT2 CNOT4 CNOT9 COG6 COL25A1 COL5A1 COL6A3 COLQ CORO1C CORO7 CPA5 CPE CRACD CRACDL CRACR2A CRB3 CRIP2 CRLF3 CROCC CRYBG1 CRYL1 CRYZL1 CS CSF3R CSK CSNK2A1 CSTPP1 CTCF CTCFL CTDNEP1 CTHRC1 CTNNA1 CTNNA3 CTNND1 CTTNBP2 CUEDC1 CUTA CUX1 CXCL12 CYP7B1 CYSLTR1 CYTH1 CYTH2 DAAM2 DAPK1 DBN1 DCANP1 DCST1 DCUN1D4 DDIAS DDR1 DDX3X DEDD DENND2B DEPDC5 DERA DGLUCY DHCR24 DHX36 DIP2A DIP2C DIS3L2 DLG4 DLG5 DLX1 DMC1 DMD DMKN DMP1 DMRT2 DMTN DNAH12 DNAJC7 DNMT1 DOCK10 DOCK6 DOCK9 DOK5 DPM3 DPP3 DPY19L2 DRC2 DRC3 DSCAML1 DTX2 DYNC1H1 DYNC1I1 DYNC1I2 ECD EDARADD EDC3 EEF1D EFCAB10 EFNA5 EFS EHBP1 EHMT2 EIF4A1 EIF4E3 EIF4ENIF1 ELAPOR1 ELAVL4 ELOF1 ELP4 EMB EML5 ENOPH1 ENSA ENTPD4 EPB41 EPB41L1 EPB41L2 EPB41L3 EPGN EPHA1 EPHA5 EPHB1 EPS8 ERAP1 ERCC1 ERCC3 ERCC5 ESCO2 ESPN ESR2 ESRP2 ETNPPL ETV1 EVA1C EWSR1 EXD2 EYA1 EYA4 FADS1 FAIM FAM107B FAM124A FAM156A FAM156B FAM219A FAM47E FAM81A FAM86B2 FBLIM1 FBLN5 FBRSL1 FBXL13 FBXO11 FBXO2 FBXO44 FCHO1 FCHO2 FCHSD2 FCRLA FDXR FERMT1 FGF12 FGF13 FHIP1A FIMP1 FLII FLT3 FLVCR2 FMR1 FNDC1 FOCAD FOXP1 FOXP2 FRAS1 FRMD4A FRS2 FRY FSCN2 FSHR FTCD FTCDNL1 FYN FZD6 GAB1 GABRA1 GAGE12J GAL3ST1 GALNT16 GALP GAREM2 GARNL3 GAS2L1 GASK1B GATM GCLC GCNT1 GDF7 GDF9 GEMIN6 GGACT GGT1 GHDC GIGYF2 GIPC1 GIT1 GIT2 GLCCI1 GLI2 GLIS3 GLRA1 GLYR1 GMPR2 GNPNAT1 GOLGA4 GPC1 GPR137C GPR15 GPR27 GPR32 GPRASP3 GPRC5B GPRIN3 GRAMD1B GRAMD1C GRB2 GRID2 GRIK2 GRIN2A GRIP1 GSDMB GSE1 GSTA5 GTF2E1 GTF2IRD2B GTF3C5 GUCY1A2 GUCY1B1 GULP1 H4C14 HAND2 HARS1 HBZ HCN1 HDAC4 HDAC8 HDAC9 HDLBP HERC3 HERC4 HERPUD1 HHAT HIGD1B HIVEP3 HK1 HLA-C HMBS HNRNPH1 HNRNPLL HOMER1 HORMAD1 HOXA6 HOXB1 HOXB3 HOXD4 HP1BP3 HS3ST5 HSD17B4 HUWE1 ICAM2 IDH2 IDH3A IFI44 IFITM2 IFNGR2 IFT122 IFT56 IFT74 IKZF4 IL34 ILDR1 IMMP1L IMPACT IMPDH1 ING1 INSL3 INTS8 IQCJ-SCHIP1 IQCN IRAK3 IRF4 IRF5 ITGA7 ITGB6 ITGBL1 ITIH1 ITPR1 JAM2 JAM3 JHY JOSD1 KANK2 KANSL1 KANSL1L KAT6B KATNBL1 KCNC1 KCNG3 KCNH1 KCNK7 KCNMA1 KCNQ4 KCNQ5 KCTD10 KCTD15 KCTD21 KCTD7 KDM5D KDM6A KHSRP KIAA0930 KIAA1549L KIDINS220 KIF13A KIF25 KIF3A KIRREL1 KLC4 KLHL18 KLHL24 KLHL33 KLHL8 KLK1 KLRC3 KLRF1 KMT2E KRIT1 KRTCAP3 KSR2 LAMA4 LARGE1 LAT LAT2 LCP1 LENG8 LHX2 LHX5 LILRA4 LILRA6 LIMCH1 LIMS2 LINGO1 LINGO4 LIPG LLGL2 LMAN1L LMNA LMO7 LPP LRIG1 LRP1 LRRC3 LRRC37A3 LRRC51 LRRC75A LRRC8B LRRC8D LRTOMT LSP1 LTBP1 LTC4S LYN MACF1 MAD1L1 MAGI1 MAGI2 MAN2C1 MANEAL MAP1B MAP2K6 MAP3K7CL MAP4 MAP9 MAPDA MAPK10 MAPK7 MAPK8IP3 MAPK9 MARCHF1 MARCHF10 MARS1 MATCAP1 MATN2 MB MBD1 MBP MCEE MCF2L MCFD2 MCM4 MCM7 MDH1 MDH2 MEA1 MED15 MED22 MED4 MEF2C MEI1 MEIOB MERTK MET METTL8 MFAP3L MFNG MFSD2B MFSD6 MICAL1 MICAL2 MITF MKKS MMP21 MORF4L1 MORF4L2 MPPED1 MRO MRPL1 MRPL43 MRTFA MRTFB MS4A4A MSI1 MSLN MSRB3 MST1R MTA1 MTHFR MTSS1 MUC1 MYL1 MYLK4 MYO15B MYO5A MYRF MYZAP NABP2 NAF1 NAIP NALCN NAP1L1 NAV3 NBAS NCAM1 NCOA1 NCR2 NDRG2 NDRG3 NDUFB2 NDUFB8 NDUFC1 NEDD4L NEIL1 NEIL2 NEK11 NEK3 NEUROG1 NEXMIF NEXN NFIA NFIB NFIX NFYC NIFK NKAPD1 NKX6-3 NLGN1 NLRP4 NOL4 NOP2 NOTCH2 NOVA1 NPAS3 NPIPB13 NPY1R NR4A1 NR4A2 NRDE2 NREP NRIP2 NRSN2 NRXN3 NSD2 NTN1 NUCB1 NUDT13 NUMA1 NXNL2 NXT2 OCSTAMP ODF2 OGDHL OGG1 OLFML3 OPRK1 OPRL1 OR10A6 OR10H4 OR2B2 OR2M4 OR4D9 OR4K5 OR51E1 OR52I2 OR5B21 OR7D2 OS9 OSBP2 OSCAR OSGIN1 P4HA2 PABIR2 PABPC1 PAK1 PALM3 PAM16 PAQR6 PARN PATJ PAX8 PC PCBP2 PCBP3 PCCA PCCB PCDHA8 PCDHA9 PCDHB11 PCDHB2 PCDHGA12 PCDHGA6 PCDHGC5 PCED1B PCLO PCP4L1 PDCD2L PDE10A PDE2A PDE4D PDE5A PDE8B PDE9A PDIA2 PDIK1L PDK2 PDLIM2 PDXK PEAK1 PEDS1-UBE2V1 PER1 PER3 PEX5 PGAP3 PGBD5 PGM1 PHACTR1 PHACTR2 PHB1 PHF19 PIANP PIGX PIH1D2 PIK3R4 PIP5K1A PIP5K1B PITPNB PIWIL2 PLA2G4C PLA2G6 PLAC1 PLAGL1 PLCD4 PLCL1 PLEKHB1 PLEKHG2 PMS1 PNISR PNPLA7 PNPO POLM POLR1D POLR2F POLR2J3 POTED POU2F2 POU2F3 PPA2 PPCDC PPFIA4 PPFIBP1 PPHLN1 PPM1F PPOX PPP1R12B PPP1R42 PPP1R9A PPP2R3C PPP2R5C PPP3CA PPT1 PRCD PRICKLE1 PRKCD PRKG1 PRKN PRLR PROX1 PRPF40B PRPSAP2 PRR19 PRR5 PRR5L PRRT4 PRXL2B PSEN2 PSMA3 PSME3 PTBP3 PTK2 PTPA PTPRA PTPRB PTPRC PTPRM PTPRU PTX4 PXYLP1 QDPR R3HDM2 RAB30 RAB3IP RABEP2 RAD50 RAD51B RAD51D RAD54L2 RAD9B RAI14 RALGAPA1 RAMP2 RAP1B RAP1GAP RAPGEF3 RAPSN RASSF1 RASSF2 RASSF5 RAX RBBP6 RBFOX2 RBM15 RBM17 RBM6 RBM7 RBPJ RBPMS RCL1 RCN3 RDX REEP1 RESF1 REST REV3L RFC1 RFFL RFX3 RFX5 RGL4 RGN RGPD5 RGS5 RHBDL3 RHOBTB3 RHOT1 RHOXF1 RIC8B RIPOR1 RNASET2 RNF111 RNF135 RNF14 RNF145 RNF150 RNF157 RNF182 RNF32 RNF34 RNF5 RNF6 RNFT1 RNFT2 ROBO2 RPAP1 RPH3AL RPL6 RPL9 RPLP0 RPRD1B RS1 RSPH10B RSPH9 RTBDN RTEL1 RTN3 RUBCN RUNX1T1 RUNX2 RXFP1 RYR3 S100A10 S100Z SAA1 SACK1A SAE1 SAMD11 SAMD13 SAMD14 SAMD5 SAP130 SAP30BP SARS2 SBSPON SCAPER SCIMP SCNN1A SDHAF2 SEC23B SEC31A SECTM1 SEL1L3 SEMA3B SEMA4D SEMA6C SEMA6D SENP7 SENP8 SEPTIN5 SEPTIN8 SERHL2 SERINC2 SERPINE2 SERPING1 SESN3 SETDB2 SFRP5 SGCE SGSM2 SH2D3C SH2D5 SH3BP2 SHANK2 SHISA5 SHMT2 SIN3A SIRT3 SKIL SLAIN1 SLC14A2 SLC16A6 SLC16A7 SLC20A2 SLC22A12 SLC22A23 SLC38A4 SLC38A8 SLC39A14 SLC4A3 SLC4A5 SLC52A2 SLC6A15 SLC6A6 SLC9B1 SLCO6A1 SLITRK2 SMAD1 SMARCA2 SMARCA4 SMARCAL1 SMARCD1 SMG6 SMIM22 SMLR1 SMYD1 SMYD4 SNPH SNX1 SNX19 SNX6 SORBS1 SP140L SPAG9 SPATA13 SPATA24 SPATA46 SPATA6 SPDYE16 SPDYE2B SPIN3 SPMIP4 SPMIP5 SPOCK3 SPPL3 SPRTN SPSB1 SPTBN2 SPTSSB SRCAP SREBF2 SRP68 SSBP2 SSH2 ST3GAL3 ST3GAL4 ST7 STARD10 STAT6 STH STIMATE STK32B STOX2 STRN4 STX16 STXBP1 SUMF2 SUMO1 SUN2 SUSD2 SYCP2L SYNE1 SYNGAP1 SYNGR1 SYNRG SYT14 SYTL4 TAFA1 TAGLN TAGLN3 TANC2 TANGO2 TATDN3 TBC1D10A TBC1D26 TBC1D28 TBK1 TBL1X TCF4 TCF7L2 TDRD12 TDRD15 TEAD3 TEKT5 TERF2 TEX29 TFEB TGFB1I1 TGFBR1 THAP6 THPO THRA TIAM2 TIGIT TIMM44 TIMM8B TJP2 TLE2 TLN2 TLR10 TM2D1 TMA16 TMC2 TMCC1 TMEM101 TMEM131L TMEM132E TMEM134 TMEM169 TMEM175 TMEM182 TMEM184A TMEM184C TMEM221 TMEM238 TMEM254 TMEM266 TMEM88 TNFAIP8 TNRC6A TP53INP2 TPCN1 TPD52 TPD52L1 TPM3 TPP1 TPP2 TPRA1 TPST2 TRAK1 TRANK1 TRAPPC14 TRIM13 TRIM17 TRIM22 TRIM3 TRIM32 TRIM6 TRIP11 TRMT10A TRPC3 TRPM5 TRPV3 TSC1 TSC2 TSC22D2 TSC22D3 TSPAN19 TTC39A TTC39B TTC7A TTLL13 TTLL3 TTLL4 TUBA3E TUBB6 TUBD1 TULP1 TULP2 TXNL1 TXNRD1 TYW1B UBE2V1 UBE3A UBR7 UCP2 UGT2B4 UHMK1 ULK3 UNK UPK3B UROD UROS USB1 USP11 USP15 USP17L20 USP22 USP48 USP54 VAC14 VIPAS39 VKORC1L1 VPS26A VPS53 VSIG2 VWA3A VWA5A VWCE VWDE WARS1 WDCP WDPCP WDR25 WDR26 WDR33 WDR38 WDR44 WDR45 WDR72 WDR90 WEE1 WNK3 WNT8B WWC1 XPO6 XYLB YAP1 YPEL2 YY1AP1 ZBTB25 ZBTB9 ZCCHC18 ZDHHC9 ZEB1 ZEB2 ZFAND3 ZFAND4 ZFAND6 ZFAT ZFHX2 ZFHX4 ZFP92 ZFPM2 ZFY ZHX3 ZMAT1 ZMYM3 ZMYND11 ZMYND8 ZNF148 ZNF19 ZNF197 ZNF202 ZNF23 ZNF236 ZNF248 ZNF383 ZNF385A ZNF385D ZNF397 ZNF398 ZNF41 ZNF419 ZNF438 ZNF532 ZNF536 ZNF586 ZNF589 ZNF619 ZNF655 ZNF660 ZNF672 ZNF775 ZNF780A ZNF827 ZNF839 ZNF875 ZNRF3 ZNRF4 ZRANB3 ZSCAN10 ZSCAN5C
Column: ADVS-12-e12385-s012.xlsx-mRNA_UV_cluster_1-gene_id

Genes (1280): ABAT ABCA2 ABCC5 ABCG4 ABI1 ABI3BP ABL2 ACAA1 ACACA ACACB ACAD10 ACAP2 ACRBP ACSL1 ACTB ACTG1 ACTL9 ACTMAP ACTR10 ADAM23 ADAMTS13 ADCY3 ADGRG2 ADGRG5 ADGRG7 ADGRL1 ADGRL2 ADGRL4 ADORA2A ADORA3 ADSL AEBP1 AGRP AHCYL1 AHCYL2 AIG1 AK7 AKAP1 AKAP6 AKAP7 AKAP9 AKR1E2 AKT1 AKT3 ALDH1A1 ALDH1A3 ALDH3A2 ALG13 ALOXE3 ALX4 AMOTL1 AMY2B ANAPC11 ANAPC16 ANGPTL3 ANK1 ANK2 ANK3 ANKMY1 ANKRA2 ANKRD11 ANKRD44 ANKRD45 ANKRD62 ANKS1B ANO7 ANXA3 ANXA8 AP1S3 AP2A2 AP3D1 AP3S1 APAF1 APBB1 APOA4 APOBR APOL3 APOL4 APOM ARHGAP11A ARHGAP24 ARHGAP28 ARHGAP4 ARHGAP9 ARHGEF10L ARHGEF2 ARHGEF33 ARHGEF37 ARHGEF4 ARHGEF6 ARHGEF9 ARID1B ARL9 ARMCX4 ARPIN-AP3S2 ARR3 ARRB1 ARSG ARV1 ASB11 ASB9 ASCC1 ASCC2 ASIC1 ASPA ATG13 ATP1B4 ATP2B3 ATP2C1 ATP5MC2 ATP6V0D1 ATP7B ATP8B3 ATP9B ATPAF2 ATPSCKMT ATXN2 ATXN3 AXDND1 B3GALNT1 B3GNT2 B3GNT5 B4GALT2 BACH2 BANK1 BANP BAZ2A BCL11A BCL2L11 BCL2L13 BCL2L2 BCL3 BCR BCS1L BDNF BICDL1 BIN1 BIVM-ERCC5 BKGD BLOC1S6 BMP3 BOC BPGM BPI BPTF BRD10 BRF1 BRPF3 BRSK2 BTBD16 BUD23 C10orf90 C14orf93 C1orf146 C2 C22orf23 C2CD2 C2orf42 C3orf49 C3orf52 C4orf50 C6orf136 CAB39L CABIN1 CACFD1 CACHD1 CACNA1C CACNA2D4 CADM1 CADPS2 CALD1 CAMSAP2 CAMTA2 CANX CAPN10 CAPN5 CAPNS1 CAPS2 CAPZB CARD10 CASK CASP1 CASP8 CATSPER2 CBARP CBFA2T2 CBS CCDC117 CCDC136 CCDC146 CCDC30 CCDC39 CCDC82 CCDC85C CCDC88A CCHCR1 CCNB1IP1 CCNY CCR3 CD226 CD276 CD79B CD82 CDC20B CDC25C CDC42BPA CDC42SE2 CDC73 CDH1 CDH18 CDH4 CDHR4 CDK19 CDK5RAP3 CDKL3 CDKL5 CELF1 CENPS-CORT CEP57 CEP57L1 CERKL CFAP44 CGREF1 CHD4 CHD6 CHMP6 CHORDC1 CHRFAM7A CHST10 CIITA CLASP2 CLCC1 CLCN3 CLCNKA CLDN14 CLEC16A CLIP1 CLIP2 CLIP3 CLK3 CLN3 CLN5 CLN8 CLYBL CMIP CMKLR2 CNGB1 CNKSR2 CNMD CNOT1 CNOT2 CNOT4 CNOT9 COG6 COL25A1 COL5A1 COL6A3 COLQ CORO1C CORO7 CPA5 CPE CRACD CRACDL CRACR2A CRB3 CRIP2 CRLF3 CROCC CRYBG1 CRYL1 CRYZL1 CS CSF3R CSK CSNK2A1 CSTPP1 CTCF CTCFL CTDNEP1 CTHRC1 CTNNA1 CTNNA3 CTNND1 CTTNBP2 CUEDC1 CUTA CUX1 CXCL12 CYP7B1 CYSLTR1 CYTH1 CYTH2 DAAM2 DAPK1 DBN1 DCANP1 DCST1 DCUN1D4 DDIAS DDR1 DDX3X DEDD DENND2B DEPDC5 DERA DGLUCY DHCR24 DHX36 DIP2A DIP2C DIS3L2 DLG4 DLG5 DLX1 DMC1 DMD DMKN DMP1 DMRT2 DMTN DNAH12 DNAJC7 DNMT1 DOCK10 DOCK6 DOCK9 DOK5 DPM3 DPP3 DPY19L2 DRC2 DRC3 DSCAML1 DTX2 DYNC1H1 DYNC1I1 DYNC1I2 ECD EDARADD EDC3 EEF1D EFCAB10 EFNA5 EFS EHBP1 EHMT2 EIF4A1 EIF4E3 EIF4ENIF1 ELAPOR1 ELAVL4 ELOF1 ELP4 EMB ENOPH1 ENSA ENTPD4 EPB41 EPB41L1 EPB41L2 EPB41L3 EPGN EPHA1 EPHA5 EPHB1 EPS8 ERAP1 ERCC1 ERCC3 ERCC5 ESCO2 ESPN ESR2 ESRP2 ETNPPL ETV1 EVA1C EWSR1 EXD2 EYA1 EYA4 FADS1 FAIM FAM107B FAM124A FAM156A FAM219A FAM47E FAM81A FAM86B2 FBLIM1 FBLN5 FBRSL1 FBXL13 FBXO11 FBXO2 FBXO44 FCHO1 FCHO2 FCHSD2 FCRLA FDXR FERMT1 FGF12 FGF13 FHIP1A FIMP1 FLII FLT3 FLVCR2 FMR1 FNDC1 FOCAD FOXP1 FOXP2 FRAS1 FRMD4A FRS2 FRY FSCN2 FSHR FTCD FTCDNL1 FYN FZD6 GAB1 GABRA1 GAGE12J GAL3ST1 GALNT16 GALP GAREM2 GARNL3 GAS2L1 GASK1B GATM GCLC GCNT1 GDF7 GDF9 GEMIN6 GGACT GGT1 GHDC GIGYF2 GIPC1 GIT1 GIT2 GLCCI1 GLI2 GLIS3 GLRA1 GLYR1 GMPR2 GNPNAT1 GOLGA4 GPC1 GPR137C GPR15 GPR27 GPR32 GPRASP3 GPRC5B GPRIN3 GRAMD1B GRAMD1C GRB2 GRID2 GRIK2 GRIN2A GRIP1 GSDMB GSE1 GSTA5 GTF2E1 GTF2IRD2B GTF3C5 GUCY1A2 GUCY1B1 GULP1 H4C14 HAND2 HARS1 HBZ HCN1 HDAC4 HDAC8 HDAC9 HDLBP HERC3 HERC4 HERPUD1 HHAT HIGD1B HIVEP3 HK1 HLA-C HMBS HNRNPH1 HNRNPLL HOMER1 HORMAD1 HOXA6 HOXB1 HOXB3 HOXD4 HP1BP3 HS3ST5 HSD17B4 HUWE1 ICAM2 IDH2 IDH3A IFI44 IFITM2 IFNGR2 IFT122 IFT56 IFT74 IKZF4 IL34 ILDR1 IMMP1L IMPACT IMPDH1 ING1 INSL3 INTS8 IQCJ-SCHIP1 IQCN IRAK3 IRF4 IRF5 ITGA7 ITGB6 ITGBL1 ITIH1 ITPR1 JAM2 JAM3 JHY JOSD1 KANK2 KANSL1 KANSL1L KAT6B KATNBL1 KCNC1 KCNG3 KCNH1 KCNK7 KCNMA1 KCNQ4 KCNQ5 KCTD10 KCTD15 KCTD21 KCTD7 KDM5D KDM6A KHSRP KIAA0930 KIAA1549L KIDINS220 KIF13A KIF25 KIF3A KIRREL1 KLC4 KLHL18 KLHL24 KLHL33 KLHL8 KLK1 KLRC3 KLRF1 KMT2E KRIT1 KRTCAP3 KSR2 LAMA4 LARGE1 LAT LAT2 LCP1 LENG8 LHX2 LHX5 LILRA4 LILRA6 LIMCH1 LIMS2 LINGO1 LINGO4 LIPG LLGL2 LMAN1L LMNA LMO7 LPP LRIG1 LRP1 LRRC3 LRRC37A3 LRRC75A LRRC8B LRRC8D LRTOMT LSP1 LTBP1 LTC4S LYN MACF1 MAD1L1 MAGI1 MAGI2 MAN2C1 MANEAL MAP1B MAP2K6 MAP3K7CL MAP4 MAP9 MAPDA MAPK10 MAPK7 MAPK8IP3 MAPK9 MATCAP1 MATN2 MATR3 MB MBD1 MBP MCEE MCF2L MCFD2 MCM4 MCM7 MDH1 MDH2 MEA1 MED15 MED22 MED4 MEF2C MEI1 MEIOB MERTK MET METTL8 MFAP3L MFNG MFSD2B MFSD6 MICAL1 MICAL2 MITF MKKS MMP21 MORF4L1 MORF4L2 MPPED1 MRO MRPL1 MRPL43 MRTFA MRTFB MS4A4A MSI1 MSLN MSRB3 MST1R MTA1 MTHFR MTSS1 MUC1 MYL1 MYLK4 MYO15B MYO5A MYRF MYZAP NABP2 NAF1 NAIP NALCN NAP1L1 NAV3 NBAS NBL1 NCAM1 NCOA1 NCR2 NDRG2 NDRG3 NDUFB2 NDUFB8 NDUFC1 NEDD4L NEIL1 NEIL2 NEK11 NEK3 NEUROG1 NEXMIF NEXN NFIA NFIB NFIX NFYC NIFK NKAPD1 NKX6-3 NLGN1 NLRP4 NOL4 NOP2 NOTCH2 NOVA1 NPAS3 NPIPB13 NPIPB3 NPY1R NR4A1 NR4A2 NRDE2 NREP NRIP2 NRSN2 NRXN3 NSD2 NTN1 NUCB1 NUDT13 NUMA1 NXNL2 NXT2 OCSTAMP ODF2 OGDHL OGG1 OLFML3 OPRK1 OPRL1 OR10A6 OR10H4 OR2B2 OR2M4 OR4D9 OR4K5 OR51E1 OR52I2 OR5B21 OR7D2 OS9 OSBP2 OSCAR OSGIN1 P4HA2 PABIR2 PABPC1 PAK1 PAK6 PALM3 PAM16 PAQR6 PARN PATJ PAX8 PC PCBP2 PCBP3 PCCA PCCB PCDHA8 PCDHA9 PCDHB11 PCDHB2 PCDHGA12 PCDHGA6 PCDHGC5 PCED1B PCLO PCP4L1 PDCD2L PDE10A PDE2A PDE4D PDE5A PDE8B PDE9A PDIA2 PDIK1L PDK2 PDLIM2 PDXK PEAK1 PEDS1-UBE2V1 PER3 PEX5 PGAP3 PGBD5 PGM1 PHACTR1 PHACTR2 PHB1 PHF19 PIANP PIGX PIH1D2 PIK3R4 PIP5K1A PIP5K1B PITPNB PIWIL2 PLA2G4C PLA2G6 PLAC1 PLAGL1 PLCD4 PLCL1 PLEKHB1 PLEKHG2 PMS1 PNISR PNPLA7 PNPO POLM POLR1D POLR2F POLR2J3 POTED POU2F2 POU2F3 PPA2 PPCDC PPFIA4 PPFIBP1 PPHLN1 PPM1F PPOX PPP1R12B PPP1R42 PPP1R9A PPP2R3C PPP2R5C PPP3CA PPT1 PRCD PRICKLE1 PRKCD PRKG1 PRKN PRLR PROX1 PRPF40B PRPSAP2 PRR19 PRR5 PRR5L PRRT4 PRXL2B PSEN2 PSMA3 PSME3 PTBP3 PTK2 PTPA PTPRA PTPRB PTPRC PTPRM PTPRU PTX4 PXYLP1 QDPR R3HDM2 RAB30 RAB3IP RABEP2 RAD50 RAD51B RAD51D RAD54L2 RAD9B RAI14 RALGAPA1 RAMP2 RAP1B RAP1GAP RAPGEF3 RAPSN RASSF1 RASSF2 RASSF5 RAX RBBP6 RBFOX2 RBM15 RBM17 RBM6 RBM7 RBPJ RBPMS RCL1 RCN3 RDX REEP1 RESF1 REST REV3L RFC1 RFFL RFX3 RFX5 RGL4 RGN RGPD5 RGS5 RHBDL3 RHOBTB3 RHOT1 RHOXF1 RIC8B RIPOR1 RNASET2 RNF111 RNF135 RNF14 RNF145 RNF150 RNF157 RNF182 RNF32 RNF34 RNF5 RNF6 RNFT1 RNFT2 ROBO2 RPAP1 RPH3AL RPL6 RPL9 RPLP0 RPRD1B RS1 RSPH10B RSPH9 RTBDN RTEL1 RTN3 RUBCN RUNX1T1 RUNX2 RXFP1 RYR3 S100A10 S100Z SAA1 SACK1A SAE1 SAMD11 SAMD13 SAMD14 SAMD5 SAP130 SAP30BP SARS2 SBSPON SCAPER SCIMP SCNN1A SDHAF2 SEC23B SEC31A SECTM1 SEL1L3 SEMA3B SEMA4D SEMA6C SEMA6D SENP7 SENP8 SEPTIN4 SERHL2 SERINC2 SERPINE2 SERPING1 SESN3 SETDB2 SFRP5 SGCE SGSM2 SH2D3C SH2D5 SH3BP2 SHANK2 SHISA5 SHMT2 SIN3A SIRT3 SKIL SLAIN1 SLC14A2 SLC16A6 SLC16A7 SLC20A2 SLC22A12 SLC22A23 SLC38A4 SLC38A8 SLC39A14 SLC4A3 SLC4A5 SLC52A2 SLC6A15 SLC6A6 SLC9B1 SLCO6A1 SLITRK2 SMAD1 SMARCA2 SMARCA4 SMARCAL1 SMARCD1 SMG6 SMIM22 SMLR1 SMYD1 SMYD4 SNPH SNX1 SNX19 SNX6 SOD2 SORBS1 SP140L SPAG9 SPATA13 SPATA24 SPATA46 SPATA6 SPDYE16 SPDYE2B SPIN3 SPMIP4 SPMIP5 SPOCK3 SPPL3 SPRTN SPSB1 SPTBN2 SPTSSB SRCAP SREBF2 SRP68 SSBP2 SSH2 ST3GAL3 ST3GAL4 ST7 STARD10 STAT6 STH STIMATE STK32B STOX2 STRN4 STX16 STXBP1 SUMF2 SUMO1 SUN2 SUSD2 SYCP2L SYNE1 SYNGAP1 SYNGR1 SYNRG SYT14 SYTL4 TAFA1 TAGLN TAGLN3 TANC2 TANGO2 TATDN3 TBC1D10A TBC1D26 TBC1D28 TBC1D7 TBK1 TBL1X TCF4 TCF7L2 TDRD15 TEAD3 TEKT5 TERF2 TEX29 TFEB TGFB1I1 TGFBR1 THAP6 THPO THRA TIAM2 TIGIT TIMM44 TIMM8B TJP2 TLE2 TLN2 TLR10 TM2D1 TMA16 TMC2 TMCC1 TMEM101 TMEM131L TMEM132E TMEM134 TMEM169 TMEM175 TMEM182 TMEM184A TMEM184C TMEM221 TMEM238 TMEM254 TMEM266 TMEM88 TNFAIP8 TNRC6A TP53INP2 TPCN1 TPD52 TPD52L1 TPM3 TPP1 TPP2 TPRA1 TPST2 TRAK1 TRANK1 TRAPPC14 TRIM13 TRIM17 TRIM22 TRIM3 TRIM32 TRIM6 TRIP11 TRMT10A TRPC3 TRPM5 TRPV3 TSC1 TSC2 TSC22D2 TSC22D3 TSPAN19 TTC39A TTC39B TTC7A TTLL13 TTLL3 TTLL4 TUBA3E TUBB6 TUBD1 TULP1 TULP2 TXNL1 TXNRD1 TYW1B UBE2V1 UBE3A UBR7 UCP2 UGT2B4 UHMK1 ULK3 UNK UPK3B UROD UROS USB1 USP11 USP15 USP17L20 USP22 USP48 USP54 VAC14 VIPAS39 VKORC1L1 VPS26A VPS53 VSIG2 VWA3A VWA5A VWCE VWDE WARS1 WDCP WDPCP WDR25 WDR26 WDR33 WDR38 WDR44 WDR45 WDR72 WDR90 WEE1 WNK3 WNT8B WWC1 XPO6 XYLB YAP1 YPEL2 YY1AP1 ZBTB25 ZBTB9 ZCCHC18 ZDHHC9 ZEB1 ZEB2 ZFAND3 ZFAND4 ZFAND6 ZFAT ZFHX2 ZFHX4 ZFP92 ZFPM2 ZFY ZHX3 ZMAT1 ZMYM3 ZMYND11 ZMYND8 ZNF148 ZNF19 ZNF197 ZNF202 ZNF23 ZNF236 ZNF248 ZNF383 ZNF385A ZNF385D ZNF397 ZNF398 ZNF41 ZNF419 ZNF438 ZNF532 ZNF536 ZNF586 ZNF589 ZNF619 ZNF655 ZNF660 ZNF672 ZNF775 ZNF780A ZNF827 ZNF839 ZNF875 ZNRF3 ZNRF4 ZRANB3 ZSCAN10 ZSCAN5C
Column: ADVS-12-e12385-s012.xlsx-mRNA_UV_cluster_1-gene_name

Genes (660): ABCB1 ABHD14A ABHD8 ABLIM1 ACAT1 ACD ACER1 ACSM2B ACVR1C ADAM8 ADCK1 ADGRG1 ADNP2 ADRA1D ADSL AFG2B AGPAT3 AGXT2 AK9 ALDH1L1 AMZ2 ANGPTL4 ANK2 ANKRD17 ANKRD20A1 APOD APOL2 APTX ARFGAP1 ARHGAP40 ARHGEF12 ARHGEF25 ARHGEF3 ARHGEF9 ARID1B ARMC6 ASAP3 ASPSCR1 ASTE1 ATF7IP ATG16L1 ATL2 ATP12A ATP6V0A4 AXIN2 B3GALNT1 B4GALT4 BARD1 BCAS3 BCL2L2 BEST1 BIVM BRF1 BTN2A2 BTN3A1 C19orf25 C1QTNF1 C22orf15 C6orf136 C6orf52 CAB39L CACFD1 CALHM2 CAPN3 CARF CCBE1 CCDC125 CCDC136 CCDC159 CCDC17 CCDC18 CCDC200 CCHCR1 CCNJL CD36 CD44 CDA CDIN1 CDIP1 CDKL3 CDPF1 CENPX CEP57L1 CERS1 CFAP20DC CFAP57 CGA CHD1L CHD9 CHEK1 CHL1 CHMP6 CHURC1-FNTB CIRBP CKLF CLASP1 CLASP2 CLCA1 CLCC1 CLDN14 CLEC3B CLEC6A CLUH CMSS1 CMTM3 CNGA1 CNGA4 COA1 COG4 COL11A1 COL25A1 COL4A2 COMP COMTD1 COQ8B COQ9 CORO1C CORO7 COX6C CPN2 CRADD CREB5 CRTAP CSAG2 CTNNB1 CXXC1 CYB561 CYB5R2 CYBC1 CYFIP2 CYLD CYP27B1 CYP4F22 CYYR1 DBX1 DCN DCXR DDAH2 DDIAS DDX42 DEF8 DENND3 DHRS7B DIO2 DLGAP4 DNA2 DNAH14 DNAI7 DOCK11 DOCK6 DPP3 DPPA4 DST DTX3 DYNC1H1 DYNC2I1 DYRK1B ECHDC1 EDA EEF1D EFHB EIF3G EIF3H ELN ELOF1 ENKUR ENO2 ENTPD8 EPB41 EPB41L2 EPM2A ERBIN ERCC6 ERO1B EYA1 EZH1 FAM107B FAM221A FANCC FAR2 FBLN5 FBXL15 FBXL19 FBXO24 FCHO1 FERRY3 FGF11 FGF16 FGF3 FGFR2 FHOD3 FILIP1 FKTN FMO1 FMO5 FNTA FOLR3 FOXN4 FOXP2 FPGT-TNNI3K FRY FXYD5 FYTTD1 FZD9 GABRG3 GALNT8 GAN GAPVD1 GATA3 GATD3 GBGT1 GCFC2 GCK GCNT2 GCSAM GFAP GFM2 GFRA3 GIPC1 GLIS3 GLS2 GLYCTK GMFG GMPR2 GMPS GNB5 GOLGA6L6 GOLGA6L9 GPATCH8 GPM6A GPR152 GPRIN2 GRAMD1C GRB7 GRIP1 GRK4 GRM1 GRM2 GSDMB GSDMD GUCD1 HABP2 HADH HAGH HAPLN1 HAUS4 HDAC9 HEBP2 HID1 HIVEP2 HOATZ HPD HTN1 HTR1F HYDIN ICA1L IDH3G IFT38 IGSF21 IKBKG IL18BP IL1RAPL2 IL36B ILDR2 INTS7 IPO8 IQCJ-SCHIP1 IRS4 ITIH3 ITPRIPL1 IVNS1ABP IZUMO1 KCNK2 KCNK7 KCNS3 KCTD7 KIAA1958 KIF22 KIF9 KIFC3 KLF7 KRTAP9-1 KXD1 LAMTOR2 LDB3 LEMD2 LHX3 LIPE LITAF LMNTD1 LNPK LOC102723553 LPAR4 LRBA LRGUK LRP8 LRRC51 LRRIQ1 LTC4S LTO1 LUC7L3 MAGI2 MAP2K5 MAP4 MAPK10 MAPKAP1 MARK4 MBNL2 MCPH1 MEF2A MEF2C MEIOC MEMO1 MEST METRNL MFSD11 MFSD8 MGST1 MMAA MMP3 MOGAT2 MRLN MROH8 MROH9 MSH6 MTERF4 MTHFD2L MTSS1 MUC1 MUC13 MUC17 MYH14 MYL2 N4BP2L2 NAA80 NAAA NAALADL1 NAT8 NBEA NBPF26 NBPF9 NCF2 NCSTN NDNF NEIL1 NEK4 NFIA NFKBID NFU1 NLRP5 NME9 NMRAL1 NMU NMUR1 NOP53 NOX3 NOX4 NPIPB4 NR3C1 NR4A1 NR5A2 NSRP1 NTS NUP85 NUTM2F OCIAD1 ODR4 OGN OR1I1 OR2F2 OR2J2 OR2T10 OR3A3 OR4X1 OR8J3 OSCAR OTOP3 OVOL3 OXGR1 P2RY6 PACRGL PAK1 PALLD PARL PARN PATJ PAWR PAX1 PC PCCB PCDH9 PCK2 PDE4A PDE4D PDLIM2 PEX11A PEX5 PGAP2 PHF11 PHF23 PHGDH PHGR1 PHKG2 PIGN PISD PIWIL4 PLA2G6 PLB1 PLCB2 PLEC PLEKHB1 PLOD3 PLXDC1 PODNL1 POLI POR POU2AF1 PP2D1 PPARG PPIP5K1 PPP1R12A PPP1R7 PPP1R9A PPP2R1A PPP4R3A PRDM16 PRDX2 PRKAR1B PRKD3 PROCR PRPSAP2 PRR11 PRRT2 PSME3 PSME3IP1 PTPA PTPRE PTS PUM1 RACK1 RAD17 RAG2 RAPGEFL1 RBM25 RBM41 RBM45 RBMY1J RBPJL RECQL5 REEP1 REPIN1 RGL3 RGS22 RGS4 RGS6 RHNO1 RHOBTB3 RHOC RIMS1 RNASEH2B RND1 RNF135 RNF151 RNF20 RPA3 RPGR RPL23A RPL34 RPL36A-HNRNPH2 RPS15A RPS20 RPS3 RPS6KA3 RPS6KB1 RPTN RSRC2 RTN3 RUVBL1 SAMD11 SAMD3 SANBR SAXO5 SCFD1 SCLT1 SDSL SEC22A SELPLG SEMA4C SEMA4D SENP7 SERPINA5 SGCE SGK1 SGK3 SH3D19 SHISA8 SLAIN1 SLC16A10 SLC1A2 SLC22A5 SLC25A22 SLC25A39 SLC29A4 SLC2A9 SLC35A1 SLC35A3 SLC35A5 SLC36A2 SLC47A1 SLC49A3 SLC4A11 SLC7A1 SLC9A6 SLFNL1 SLIRP SLIT3 SLU7 SMARCA2 SMARCA4 SMARCE1 SMG1 SNCAIP SNRPA SNX16 SOD3 SOX6 SPATA45 SPATS2L SPHK1 SPHK2 SPIB SPOCK3 SPOP SS18 ST3GAL5 ST3GAL6 ST8SIA3 STAG2 STEAP2 STMN2 STRA6 STXBP2 SULT1A1 SULT2A1 SUMO1 SUSD4 SVEP1 SYNE1 SYTL2 TAGLN3 TBC1D15 TBC1D24 TBC1D26 TBCD TBXAS1 TBXT TCF25 TCF4 TCF7L2 TEKT3 TEN1 TFDP2 TGIF1 TIGD7 TLCD3B TLR5 TLX1 TM2D3 TMCC2 TMEM106A TMEM191B TMEM217 TMEM240 TMEM50B TMEM87A TMIE TMPRSS5 TMTC3 TNFAIP3 TNFRSF18 TNFRSF1A TP53I11 TPP1 TPPP3 TPSB2 TRAF3IP2 TRIM6 TRIP10 TRMT9B TSC2 TSC22D3 TSFM TSHZ2 TSPAN2 TSPO TTC39A TTC39B TTLL10 TTLL8 TTYH2 TUBGCP4 TWF1 TXNDC16 TYRO3 UBAP1L UBL4A UCHL1 UNKL USH2A USP14 USP30 USP34 USP6 UTS2B VCF1 VPS13A VPS33B VPS45 VTI1B WDR20 WDR45 WLS WNK1 WWTR1 XAGE1B XIRP1 XPO6 XRRA1 XYLT2 YIF1B ZBTB25 ZC3H8 ZCCHC8 ZCWPW1 ZFP90 ZHX1 ZKSCAN7 ZMYM3 ZNF112 ZNF141 ZNF213 ZNF219 ZNF257 ZNF385B ZNF391 ZNF493 ZNF532 ZNF554 ZNF559 ZNF571 ZNF596 ZNF615 ZNF668 ZNF7 ZNF785 ZNF789 ZNF79 ZNF875 ZNF892 ZNF98
Column: ADVS-12-e12385-s012.xlsx-mRNA_UV_cluster_2-gene_id

Genes (658): ABCB1 ABHD14A ABHD8 ABLIM1 ACAT1 ACD ACER1 ACSM2B ACVR1C ADAM8 ADCK1 ADGRG1 ADNP2 ADRA1D ADSL AFG2B AGPAT3 AGXT2 AHRR AK9 ALDH1L1 AMZ2 ANGPTL4 ANK2 ANKRD17 ANKRD20A1 APOD APOL2 APTX ARFGAP1 ARHGAP40 ARHGEF12 ARHGEF25 ARHGEF3 ARHGEF9 ARID1B ARMC6 ASAP3 ASPSCR1 ASTE1 ATF7IP ATG16L1 ATL2 ATP12A ATP6V0A4 AXIN2 B3GALNT1 B4GALT4 BARD1 BCAS3 BCL2L2 BEST1 BIVM BRF1 BTN2A2 BTN3A1 C19orf25 C1QTNF1 C22orf15 C6orf136 C6orf52 CAB39L CACFD1 CALHM2 CAPN3 CARF CCBE1 CCDC125 CCDC136 CCDC159 CCDC17 CCDC18 CCDC200 CCHCR1 CCNJL CD36 CD44 CDA CDIN1 CDIP1 CDKL3 CDPF1 CENPX CEP57L1 CERS1 CFAP20DC CFAP57 CGA CHD1L CHD9 CHEK1 CHL1 CHMP6 CHURC1-FNTB CIRBP CKLF CLASP1 CLASP2 CLCA1 CLCC1 CLDN14 CLEC3B CLEC6A CLUH CMSS1 CMTM3 CNGA1 CNGA4 COA1 COG4 COL11A1 COL25A1 COL4A2 COMP COMTD1 COQ8B COQ9 CORO1C CORO7 COX6C CPN2 CRADD CREB5 CRTAP CSAG2 CTNNB1 CXXC1 CYB561 CYB5R2 CYBC1 CYFIP2 CYLD CYP27B1 CYP4F22 CYYR1 DBX1 DCN DCXR DDAH2 DDIAS DDX42 DEF8 DENND3 DHRS7B DIO2 DLGAP4 DNA2 DNAH14 DNAI7 DOCK11 DOCK6 DPP3 DPPA4 DST DTX3 DYNC1H1 DYNC2I1 DYRK1B ECHDC1 EDA EEF1D EFHB EIF3G EIF3H ELN ELOF1 ENKUR ENO2 ENTPD8 EPB41 EPB41L2 EPM2A ERBIN ERCC6 ERO1B EYA1 EZH1 FAM107B FAM221A FANCC FAR2 FBLN5 FBXL15 FBXL19 FBXO24 FCHO1 FERRY3 FGF11 FGF16 FGF3 FGFR2 FHOD3 FILIP1 FKTN FMO1 FMO5 FNTA FOLR3 FOXN4 FOXP2 FPGT-TNNI3K FRY FXYD5 FYTTD1 FZD9 GABRG3 GALNT8 GAN GAPVD1 GATA3 GATD3 GBGT1 GCFC2 GCK GCNT2 GCSAM GFAP GFM2 GFRA3 GIPC1 GLIS3 GLS2 GLYCTK GMFG GMPR2 GMPS GNB5 GOLGA6L6 GOLGA6L9 GPATCH8 GPM6A GPR152 GPRIN2 GRAMD1C GRB7 GRIP1 GRK4 GRM1 GRM2 GSDMB GSDMD GUCD1 HABP2 HADH HAGH HAPLN1 HAUS4 HDAC9 HEBP2 HID1 HIVEP2 HOATZ HPD HTN1 HTR1F HYDIN ICA1L IDH3G IFT38 IGSF21 IKBKG IL18BP IL1RAPL2 IL36B ILDR2 INTS7 IPO8 IQCJ-SCHIP1 IRS4 ITIH3 ITPRIPL1 IVNS1ABP IZUMO1 KCNK2 KCNK7 KCNS3 KCTD7 KIAA1958 KIF22 KIF9 KIFC3 KLF7 KRTAP9-1 KXD1 LAMTOR2 LDB3 LEMD2 LHX3 LIPE LITAF LMNTD1 LNPK LPAR4 LRBA LRGUK LRP8 LRRIQ1 LRTOMT LTC4S LTO1 LUC7L3 MAGI2 MAP2K5 MAP4 MAPK10 MAPKAP1 MARK4 MBNL2 MCPH1 MEF2A MEF2C MEIOC MEMO1 MEST METRNL MFSD11 MFSD8 MGST1 MMAA MMP3 MOGAT2 MRLN MROH8 MROH9 MSH6 MTERF4 MTHFD2L MTSS1 MUC1 MUC13 MUC17 MYH14 MYL2 N4BP2L2 NAA80 NAAA NAALADL1 NAT8 NBEA NBPF26 NBPF9 NCF2 NCSTN NDNF NEIL1 NEK4 NFIA NFU1 NLRP5 NME9 NMRAL1 NMU NMUR1 NOP53 NOX3 NOX4 NPIPB4 NR3C1 NR4A1 NR5A2 NSRP1 NTS NUP85 NUTM2F OCIAD1 ODR4 OGN OR1I1 OR2F2 OR2J2 OR2T10 OR3A3 OR4X1 OR8J3 OSCAR OTOP3 OVOL3 OXGR1 P2RY6 PACRGL PAK1 PALLD PARL PARN PATJ PAWR PAX1 PC PCCB PCDH9 PCK2 PDE4D PDLIM2 PEX11A PEX5 PGAP2 PHF11 PHF23 PHGDH PHGR1 PHKG2 PIGN PISD PIWIL4 PLA2G6 PLB1 PLCB2 PLEC PLEKHB1 PLOD3 PLXDC1 PODNL1 POLI POR POU2AF1 PP2D1 PPARG PPIP5K1 PPP1R12A PPP1R7 PPP1R9A PPP2R1A PPP4R3A PRDM16 PRDX2 PRKAR1B PRKD3 PROCR PRPSAP2 PRR11 PRRT2 PSME3 PSME3IP1 PTPA PTPRE PTS PUM1 RACK1 RAD17 RAG2 RAPGEFL1 RBM25 RBM41 RBM45 RBMY1J RBPJL RECQL5 REEP1 REPIN1 RGL3 RGS22 RGS4 RGS6 RHNO1 RHOBTB3 RHOC RIMS1 RNASEH2B RND1 RNF135 RNF151 RNF20 RPA3 RPGR RPL23A RPL34 RPL36A-HNRNPH2 RPS15A RPS20 RPS3 RPS6KA3 RPS6KB1 RPTN RSRC2 RTN3 RUVBL1 SAMD11 SAMD3 SANBR SAXO5 SCFD1 SCLT1 SDSL SEC22A SELPLG SEMA4C SEMA4D SENP7 SERPINA5 SGCE SGK1 SGK3 SH3D19 SHISA8 SLAIN1 SLC16A10 SLC1A2 SLC22A5 SLC25A22 SLC25A39 SLC29A4 SLC2A9 SLC35A1 SLC35A3 SLC35A5 SLC36A2 SLC47A1 SLC49A3 SLC4A11 SLC7A1 SLC9A6 SLFNL1 SLIRP SLIT3 SLU7 SMARCA2 SMARCA4 SMARCE1 SMG1 SNCAIP SNRPA SNX16 SOD2 SOD3 SOX6 SPATA45 SPATS2L SPHK1 SPHK2 SPIB SPOCK3 SPOP SS18 ST3GAL5 ST3GAL6 ST8SIA3 STAG2 STEAP2 STMN2 STRA6 STXBP2 SULT1A1 SULT2A1 SUMO1 SUSD4 SVEP1 SYNE1 SYTL2 TAGLN3 TBC1D15 TBC1D24 TBC1D26 TBCD TBXAS1 TBXT TCF25 TCF4 TCF7L2 TEKT3 TEN1 TFDP2 TGIF1 TIGD7 TLCD3B TLR5 TLX1 TM2D3 TMCC2 TMEM106A TMEM191B TMEM217 TMEM240 TMEM50B TMEM87A TMIE TMPRSS5 TMTC3 TNFAIP3 TNFRSF18 TNFRSF1A TP53I11 TPP1 TPPP3 TPSB2 TRAF3IP2 TRIM6 TRIP10 TRMT9B TSC2 TSC22D3 TSFM TSHZ2 TSPAN2 TSPO TTC39A TTC39B TTLL10 TTLL8 TTYH2 TUBGCP4 TWF1 TXNDC16 TYRO3 UBAP1L UBL4A UCHL1 UNKL USH2A USP14 USP30 USP34 USP6 UTS2B VCF1 VPS13A VPS33B VPS45 VTI1B WDR20 WDR45 WLS WNK1 WWTR1 XAGE1B XIRP1 XPO6 XRRA1 XYLT2 YIF1B ZBTB25 ZC3H8 ZCCHC8 ZCWPW1 ZFP90 ZHX1 ZKSCAN7 ZMYM3 ZNF112 ZNF141 ZNF213 ZNF219 ZNF257 ZNF385B ZNF391 ZNF493 ZNF532 ZNF554 ZNF559 ZNF571 ZNF596 ZNF615 ZNF668 ZNF7 ZNF785 ZNF789 ZNF79 ZNF875 ZNF98
Column: ADVS-12-e12385-s012.xlsx-mRNA_UV_cluster_2-gene_name

Paper: PMC12376587 (part 2 of 6)
